Paper: PMC12748325
Gene lists read by software from the paper's tables and supplementary files (Rummagene). Names were converted to human gene symbols, whatever the organism studied; row order is not kept.

Column: 12672_2025_4056_MOESM1_ESM.docx-2-Name
Genes (559): AASS ABCA1 ABCA5 ABCB1 ABCC9 ABHD11 ACADS ACOT7 ACSL4 ADAM8 ADAMTSL4 ADCY4 ADGRA2 ADHFE1 ADM2 AIFM2 AK4 AKR7A3 AKT3 ALDH1A2 ALDOA ALX4 ALYREF ANLN ANTKMT AP1S1 APOBEC3B ARHGAP11A ARHGAP39 ARHGAP40 ARHGEF40 ARID5A ARPC1B ARRDC4 ASF1B ASPM ATAD2 ATP6AP1 ATP6V0B AURKA AURKB BATF BCL6 BGN BICDL1 BIK BIRC5 BMP2 BMPR1B BOP1 BRINP1 BUB1 BUB1B C19orf33 C1QTNF1 C1QTNF6 C8orf88 CACFD1 CACNA2D1 CALCOCO1 CANT1 CAPN11 CBLC CBX2 CBX4 CCDC167 CCDC50 CCN4 CCNA2 CCNB1 CCNB2 CCND2 CCNF CCNP CD200 CDC14B CDC20 CDC45 CDC6 CDCA2 CDCA3 CDCA5 CDCA8 CDH13 CDK1 CDK5 CDKN3 CDT1 CEACAM6 CENPA CENPF CENPM CENPU CEP112 CEP55 CEP68 CFH CFI CFL1 CHPF CILP2 CKMT2 CKS2 CLGN CLIC2 CMTM7 CNIH2 CNRIP1 COA6 COBLL1 COL10A1 COL11A1 COL1A1 COL5A1 COL5A2 COMP COMTD1 COX6C COXFA4L3 CPE CRABP2 CRB3 CREB3L1 CREB5 CRHBP CRY2 CSRP1 CTHRC1 CTSD CTSG CTXN1 CX3CR1 CXCL10 CXCL11 CYB561 CYP26B1 CYP2U1 DAB2IP DBNDD1 DDX39A DENND2A DKK3 DLGAP5 DMTN DOC2B DPP3 DPP4 DRAP1 DTL DYNC2I2 E2F1 ECHDC1 ECHDC3 EEF1A2 EEPD1 EFNB3 EGFLAM EIF3L ELOB EOGT EPN3 ERG ESM1 ESRP1 ETS2 EXO1 EXOSC4 EZH1 EZH2 F12 F8 FAM110A FAM111B FAM149A FANCI FAT4 FBXL6 FBXO32 FCER1A FEN1 FHOD3 FILIP1L FKBP10 FKBP4 FMNL2 FN1 FNDC10 FNDC4 FOXM1 FSTL1 FXYD3 GABRD GALE GBE1 GDF15 GFUS GINS1 GINS2 GJB2 GNAL GNG7 GPR146 GPRASP2 GPRC5A GPRIN1 GSPT2 GSTM2 GTSE1 H1-2 H2AC6 H2AX H2AZ1 H2BC11 H2BC12 H2BC21 H2BC5 H2BC9 H3C4 H4C8 H4C9 HADH HAGHL HES6 HEY2 HGH1 HJURP HMGB3 HMMR HNRNPAB HOXA9 HOXC10 HOXC13 HSD17B11 HSH2D HSPA12A HSPB1 IDH2 IER5L IFI6 IL11RA IL17B IL34 IL4I1 INHBA IQGAP3 IRF7 IRX6 ISG15 ITGA6 ITGA9 ITPR1 ITPRIPL1 ITSN1 JPT1 JTB KAT2B KCNE4 KCNK15 KIF11 KIF18B KIF20A KIF22 KIF23 KIF26B KIF2C KIF4A KIFC1 KIFC2 KIRREL1 KL KLF10 KLF11 KLHL21 KPNA2 LAGE3 LAMA4 LAMC1 LAMP5 LAMTOR2 LARP6 LDHD LGI4 LHX6 LIMCH1 LINGO1 LLGL2 LMNB1 LMNB2 LPAR6 LPCAT2 LRRC15 LRRC45 LRRN3 LSM4 LSR MAD2L1 MAFF MAL2 MAP1B MAP7D3 MAPK15 MAPK8IP2 MARCKSL1 MATN3 MBNL2 MCM2 MCM4 MCRIP2 MDFIC MDK MELK METRN METTL26 MFAP2 MID1 MIEN1 MIF MISP MKI67 MMP11 MMP3 MMP9 MND1 MPDZ MRPL12 MRPL14 MRPS12 MRPS34 MTHFD2 MUC1 MYBL2 MYC MYCBP2 N4BP2L1 N4BP3 NACC1 NAP1L2 NAT14 NAV2 NAXE NCAPG NCAPH NCOA7 NDC80 NECTIN2 NEK2 NEXN NFIX NICOL1 NKAIN1 NME1 NME3 NMNAT2 NMUR1 NOTCH4 NOVA1 NPNT NPR3 NR2F6 NRG1 NRG2 NT5E NUAK2 NUF2 NUP210 NUSAP1 OAS2 OLFML1 OLFML2B P3H2 P3H4 P4HA3 PAFAH1B3 PAK3 PAK4 PAQR4 PAXX PBK PCDHGB7 PCLAF PCNA PDE1C PDGFRL PDIA4 PDZRN3 PELI1 PELI2 PER2 PFDN2 PGAP6 PHLDA2 PHLDB2 PIMREG PITX1 PKMYT1 PLA2R1 PLAUR PLEKHH2 PLK1 POC1A PODXL2 POLR3K PPDPF PPP1CA PPP1R14B PPP1R15A PPP2R1B PPP4C PRC1 PRR15 PSENEN PSME2 PSRC1 PTGER4 PTGFR PTH1R PTK6 PTPN21 PTTG1 PXDC1 PYCR1 PYCR3 QKI RAB26 RACGAP1 RAD51 RAD54L RAI2 RAMP1 RAPGEF3 RASSF7 RASSF9 RBMS2 RCBTB2 RECQL4 REEP4 RET RETSAT RGMA RGN RHOQ RHPN1 RMI2 RNASEH2A RNF145 RPS6KA3 RPUSD1 RRM2 RUSC1 S100A7 S100P SAC3D1 SACK1D SACK1H SAMD1 SAMD4A SAPCD2 SCN4A SDC1 SDF2L1 SDS SEMA3D SEMA5A SERPINF1 SESN3 SGK2 SHCBP1 SIRPA SKA1 SKA3 SLC16A3 SLC16A6 SLC25A39 SLC2A1 SLC33A2 SLC35A2 SLC50A1 SLC52A2 SLC7A5 SLIT2 SMIM10 SMIM22 SNRNP25 SNRPB SOCS2 SORD SOX12 SPAG5 SPC24 SPC25 SPP1 SQLE SRMS STARD10 STARD9 STAT5B STMN1 STXBP2 SULF1 SYNGR2 TACC3 TBC1D4 TCEAL5 TCF7L2 TEAD1 TEDC2 TIMP1 TIPARP TK1 TLCD1 TLR4 TM4SF18 TMED3 TMEM132A TMEM141 TMEM178A TMEM238 TMEM273 TMEM54 TMEM63B TMEM9 TNFRSF10D TNNT1 TOMM40 TONSL TOP2A TPD52 TPRN TPX2 TRABD2B TRIB3 TRIP13 TROAP TSPAN13 TTC28 TTK TTLL12 TTYH3 TUBA1C TUBB2B TYMP TYMS UBE2C UBE2S UBE2T UGP2 UHRF1 UNC5B USP53 VAMP8 VLDLR VSIG2 YAP1 YBX3 YDJC ZEB2 ZNF106 ZNF521 ZWINT

Column: 12672_2025_4056_MOESM1_ESM.docx-2-Name_1
Genes (567): A2M ABCA10 ABCA6 ABCA8 ABCA9 ABCD2 ABI3BP ABLIM1 ABLIM3 ACACB ACKR1 ACO1 ACSL1 ACSM5 ACSS2 ACTA2 ACTG2 ADAM33 ADAMTS1 ADAMTS5 ADD3 ADGRF5 ADGRL4 ADH1B ADH1C ADIPOQ ADM ADRA2A ADRB2 AHNAK AK5 AKAP12 AKAP19 AKR1C1 AKR1C2 AKR1C3 ALDH1A1 ALDH1A3 ALDH2 ALDOC AMIGO2 AMOTL1 AMOTL2 ANGPT1 ANGPTL1 ANGPTL2 ANGPTL4 ANK2 ANKRD29 ANO6 ANTXR2 ANXA1 ANXA3 AOC3 AOX1 APCDD1 APCDD1L APOD AQP1 AQP7 ARHGAP20 ARHGEF15 ARHGEF6 ARID5B ARL4A ARRDC3 ASPA ASPNAT ATF3 ATOH8 ATP1A2 AVPR2 BBOX1 BHLHE41 BHMT2 BMX BOC BTNL9 C16orf89 C1orf115 C2CD2 C3 C7 CA3 CAB39L CACHD1 CADM3 CALB2 CAPN6 CASQ2 CAT CAV1 CAV2 CAVIN1 CAVIN2 CBX7 CCDC3 CCDC69 CCDC8 CCDC80 CCL14 CCL21 CCL28 CCN1 CD300LG CD302 CD34 CD36 CDH5 CDKN1C CDO1 CEBPA CELF2 CES1 CFD CFL2 CHL1 CHRDL1 CHST3 CIDEA CIDEC CITED1 CLDN11 CLDN5 CLDN8 CLEC3B CLIP4 CLMP CMA1 CNN1 CNTFR COL14A1 COL17A1 COL6A6 CORO2B COX7A1 CPED1 CPM CPXM2 CRIM1 CRISPLD1 CRYAB CRYBG3 CSRNP1 CX3CL1 CXCL12 CXCL14 CXCL2 CYBRD1 CYRIA CYYR1 DAAM2 DCN DDR2 DEPP1 DGAT2 DIPK2B DIXDC1 DLC1 DMD DNAJB4 DOCK11 DPT DPYD DPYSL2 DSC3 DST DTX1 DUSP1 DUSP6 EBF1 EBF3 ECM2 ECRG4 EDN1 EDNRB EFEMP1 EGFR EGR1 EGR2 EGR3 EHD2 ELF5 EMCN EMP1 ENPP2 ENTREP1 EPAS1 EPB41L2 EPDR1 EPHB1 F10 F3 FABP4 FAM107A FAM110D FAM13A FAT1 FAT2 FAXDC2 FBLN5 FERMT2 FGF1 FGF10 FGF2 FGF7 FGFBP2 FGL2 FHL1 FHL5 FMO2 FMOD FOLR1 FOS FOSB FOXN3 FOXO1 FREM1 FXYD1 FZD4 FZD7 G0S2 GABARAPL1 GABRE GABRP GALNT15 GAS1 GDF10 GHR GIMAP6 GIMAP7 GIMAP8 GIPC2 GNAI1 GNG11 GNG2 GPAM GPC3 GPD1 GPIHBP1 GPM6B GPR34 GPRASP1 GPRC5B GPX3 GRAMD2B GRK3 GSN GSTA1 GSTM5 GYG2 GYPC HAS3 HBB HCAR2 HLF HMGCS2 HOXA5 HRCT1 HSD11B1 HSPB2 HSPB6 HSPB7 HYCC1 ID4 IGF2 IGFBP6 IGSF10 IL17RD IL33 IL6 INHBB INMT IRS2 IRX1 ISM1 ITGA7 ITIH5 ITM2A JAM2 JPH2 JUN KANK1 KCNIP2 KCNMB1 KCTD12 KCTD14 KIT KLB KLF15 KLF2 KLF4 KLF6 KLF9 KLHL13 KLHL29 KLHL31 KRT14 KRT15 KRT5 LAMA2 LAMA3 LAMB3 LAMC2 LDB2 LDHB LEP LEPR LGALS12 LGR4 LGR6 LHFPL6 LIFR LIMS2 LIPE LMOD1 LOXL4 LPL LRIG3 LRP1 LRRN4CL LTBP4 LYVE1 MAB21L1 MAMDC2 MAML2 MAOA MAOB MAP1LC3C MAP3K20 MATN2 MCAM MEDAG MEOX1 MEOX2 MEST MET MFAP4 MFAP5 MFGE8 MGLL MGP MLXIPL MMD MME MMRN1 MMRN2 MOB3B MOCS1 MRAS MRC1 MRGPRF MSRB3 MT1M MT1X MTURN MUC15 MUCL1 MYBPC1 MYCT1 MYEOV MYH11 MYL9 MYLK MYOM1 MYZAP NATD1 NCALD NDN NDRG2 NEDD9 NFIB NGFR NIPSNAP3B NMB NMT2 NNAT NPR1 NPR2 NR3C1 NR3C2 NR4A1 NRN1 NSG1 NTN4 NTRK2 OGFRL1 OGN OLFM4 OSR1 OXTR P2RY12 PALMD PAMR1 PCDH18 PCOLCE2 PDE2A PDE3B PDGFD PDGFRA PDK4 PDLIM3 PDZD2 PEAR1 PECAM1 PER1 PFKFB1 PFKFB3 PGM5 PI15 PI16 PID1 PIK3C2G PIK3R1 PKD2 PKP1 PLAAT5 PLAC9 PLAGL1 PLIN1 PLIN4 PLPP1 PLPP3 PLSCR4 PLXNA4 PNPLA2 PPARG PPL PPP1R12B PPP1R14A PPP1R16B PPP1R1A PPP1R1B PRELP PRG4 PRIMA1 PRKAR2B PRNP PROS1 PTGER3 PTGIS PTGS2 PTN PTPN14 PTPRB PTPRM PTX3 RASD1 RBMS3 RBP4 RBP7 RCAN1 RDH5 RECK RERGL RGCC RGL1 RGS2 RHOJ RHOU RND3 RNF150 ROBO4 RSPO3 S100B S1PR1 SAA1 SAA2 SAA2-SAA4 SAMD5 SASH1 SCARA5 SCGB3A1 SCN4B SELENOP SELP SEMA3C SEMA3G SEMA6D SERPINB5 SERPING1 SFRP1 SGCE SGK1 SH3BGRL2 SH3D19 SHE SIK2 SLC16A7 SLC19A3 SLC22A3 SLC25A27 SLC29A4 SLC2A4 SLC6A14 SLIT3 SMIM10L2A SNCG SOD3 SORBS1 SOSTDC1 SOX17 SOX7 SPARCL1 SPRY1 SPRY2 SPTBN1 SRPX SSPN STAC2 STAT5A STX11 SVEP1 SYN2 SYNE3 SYNM SYNPO SYNPO2 TACC1 TACR1 TAGLN TBX15 TCEAL7 TCF7L1 TEK TF TFPI TFPI2 TGFBR2 TGFBR3 THRB THRSP TIMP4 TINAGL1 TLN2 TMEM100 TMEM132C TMEM220 TMEM255A TMEM37 TMEM47 TMEM88 TMT1A TMTC1 TNS1 TNS2 TNXB TP63 TRARG1 TRIM2 TRIM29 TSHZ2 TSPAN7 TWIST2 TXNIP UTRN VEGFD VIM VIT VSIR VWF WASF3 WLS ZBTB16 ZCCHC24 ZFP36 ZFP36L2

Column: 12672_2025_4056_MOESM1_ESM.docx-5-Node_1_red
Genes (12): BMPR1B CCNP CDC6 COL1A1 GINS1 GINS2 HMGB3 MKI67 PAK4 PLAUR SDC1 TMED3

Column: 12672_2025_4056_MOESM1_ESM.docx-11-Name
Genes (45): ADRA2A ANO6 ATP1A2 BMPR1B CCNP CDC6 CLIP4 DSC3 F3 FGF2 FGL2 GINS1 GNAI1 GNAL HLF HMGB3 ITSN1 KLF6 KLHL21 LHX6 MET MKI67 NCALD NOVA1 NR3C1 NTRK2 PAK3 PAK4 PLAUR PLSCR4 PLXNA4 PTGER3 QKI S1PR1 SAMD4A SDC1 SEMA6D SOX17 TCF7L1 TCF7L2 TGFBR2 TMED3 TMT1A VLDLR ZFP36
